Paper: PMC11130582
Source: Rummagene, which extracts columns of genes from supplementary tables. Genes are given as human symbols even where the study used another organism, and not in the table's order.

Column: MGG3-12-e2471-s001.xls-Sheet1-Supplementary_table_1_Main_genetic_variants_identified_by_exome_sequencing
Genes (442): ABHD16B, ABHD18, ACKR1, ACOT11, ACRBP, ACTR3C, ACTRT2, ADAM10, ADAMTS3, ADAMTS8, ADCY6, ADCY9, ADGRV1, AFG1L, AHCY, AKAP9, AKNAD1, ALDOB, ALOX5, ANKHD1, ANKRD30B, ANKS6, APBB3, AR, ARFGAP2, ARG2, ARHGAP4, ARHGAP45, ARMC5, ARRDC2, ASB10, ATM, ATP7A, ATRAID, ATXN1, BAHCC1, BAIAP3, BAMBI, BAZ1B, BIRC6, BLTP2, BMP2K, BMP5, BNC2, BRAT1, BTBD19, BTBD7, BTNL9, C10orf90, C18orf63, C5orf47, C7orf57, CACHD1, CANT1, CAPN2, CARD6, CATSPERT, CC2D1A, CC2D2A, CCDC7, CCDC90B, CDC20B, CDCP1, CDH1, CDH13, CDH3, CDHR1, CDK2, CEL, CELSR1, CENPI, CEP350, CFAP54, CFAP74, CFH, CGREF1, CHIT1, CHST6, CIC, CILP2, CLCA1, CLEC18B, CNGA2, CNOT10, COG7, COL18A1, COL20A1, COL4A2, COL4A3, COL4A6, COX18, CPT1A, CPVL, CPXM1, CRADD, CRELD2, CRNKL1, CSH1, CSMD1, CTNND1, CYP21A2, CYP2D6, CYP4F8, DCAF4, DCD, DGCR8, DNAH1, DNAH10, DNAH17, DNAH3, DNMBP, DNMT1, DNMT3B, DOCK4, DOCK8, DOP1B, DPEP2, DPH5, DPP8, DSC3, DSG1, DST, DYSF, ELP2, ENPP1, ENTREP3, EPS15, ERICH6B, ERMARD, EVPL, EXOSC10, F2RL3, FAM186A, FAM81A, FANCF, FBXO42, FBXW5, FCER1A, FCHSD1, FHDC1, FHOD1, FHOD3, FOXC1, FUT1, GAB4, GABRA6, GALR2, GAS6, GBA2, GNA14, GNB5, GOLGA8M, GPBP1L1, GPR143, GPR27, GSDMB, GUCA1A, H1-6, HCAR3, HEATR1, HEATR5A, HECTD1, HECTD4, HECW2, HERC4, HIRIP3, HLA-C, HLA-DRB1, HMCN1, HNRNPF, HRC, HS3ST3A1, IARS2, IFI16, IFIT1B, IFNK, IGFN1, IL20RA, IL37, ITGA10, ITGA9, ITGAE, ITIH2, KALRN, KCNE2, KCTD13, KCTD16, KDM1A, KDM4E, KDM5A, KIAA0232, KIF17, KIF26A, KIF26B, KIFC2, KMT2D, KNTC1, KRT78, LACTBL1, LAD1, LAMA1, LDHAL6A, LDLRAD4, LEMD3, LGR5, LPA, LRRC14B, LRRC37B, LTBP1, LZTS3, MAB21L4, MACF1, MALL, MAN1B1, MAN2B2, MAP3K12, MBTPS1, MEGF11, METTL22, MFAP5, MKRN1, MLH3, MMUT, MOCOS, MPDZ, MRC2, MROH9, MSS51, MTERF3, MTMR6, MUC16, MUC19, MUC4, MUSK, MYBPC3, MYH6, MYH7B, MYRIP, NAA25, NBEAL2, NCAN, NCKAP5, NEB, NEK1, NFATC4, NOC2L, NOLC1, NPAP1, NPLOC4, NPY2R, NR0B1, NSUN2, NUP188, NXF1, OR14C36, OR2G6, OR2T33, OR56A5, OR5K1, OR7A17, OSBPL5, OSMR, OTOGL, OTOP2, OTULIN, OXA1L, PABPC1L, PALM, PCBP4, PCDHAC1, PCDHB12, PCDHB4, PCDHGA7, PCDHGB3, PCDHGB7, PDCD1LG2, PDE4DIP, PDHX, PDZD8, PEG3, PER1, PEX11G, PGGHG, PGM5, PIEZO1, PIGT, PIK3C2B, PKD2, PKP2, PLEKHJ1, PLIN1, PLOD1, PLXNA4, POLD2, POTED, POTEE, POTEG, POU2F1, PRB2, PRB3, PRR12, PRRC2B, PRRT3, PRTG, PSG6, PSMD5, PTGS1, PTPN13, PTPN23, RANBP2, RAP1GAP, RBBP8, REPIN1, RFX1, RFX6, RIN1, RIOX2, RIT2, RNF113B, RNF123, RNF125, RNF17, RNF217, ROBO3, RREB1, RRP9, S100A13, SBNO2, SCN11A, SCN7A, SDCBP2, SDHD, SDS, SEC16A, SEMA4D, SERPINA9, SESTD1, SETD4, SETD6, SETSIP, SETX, SEZ6, SGK1, SH3PXD2B, SHC1, SIPA1L1, SIRPA, SLC12A5, SLC17A2, SLC18A3, SLC22A2, SLC2A3, SLC2A4RG, SLC34A1, SLC38A10, SLC38A12, SLC67A1, SLC6A20, SLC7A10, SLIRP, SMLR1, SOX8, SPATA13, SPTLC3, SRRD, SSH2, SSUH2, ST6GALNAC2, STAT2, STPG3, SVIL, TAS2R50, TBC1D10B, TBC1D24, TBC1D26, TBC1D32, TCEA2, TCP11L1, TCTN1, TEDC2, TEP1, TESK1, TEX101, TFF1, TIMD4, TIMM44, TLR1, TLR10, TLR5, TM4SF19, TMC2, TMEM161A, TMEM53, TMIGD2, TOPBP1, TPTE, TRAF3, TRMT1, TSPAN15, TSPYL2, TTN, TUBGCP2, TYSND1, ULBP2, UMODL1, USH1C, UST, UVSSA, VASH1, VASN, VEZT, VPS33A, VRK2, VWA3B, WDR76, WDR81, WDR87, WFDC8, WHRN, XCR1, XYLB, YTHDF2, ZC3H7A, ZNF155, ZNF234, ZNF407, ZNF416, ZNF43, ZNF441, ZNF443, ZNF534, ZNF563, ZNF596, ZNF614, ZNF646, ZNF658, ZNF732, ZNF736, ZNF98, ZSCAN31, ZSWIM4, ZXDC
